Paper: PMC13384040
Source: Rummagene, which extracts columns of genes from supplementary tables. Genes are given as human symbols even where the study used another organism, and not in the table's order.

Column: ADVS-9999-e76606-s001.docx-2-Gene; ADVS-13-e76606-s001.docx-2-Gene
Genes (8): CEBPA, FOXA2, HNF4A, HHEX, PROX1, ABCB11, FOXA1, ONECUT1
